Source: Rummagene, which extracts columns of genes from supplementary tables. Genes are given as human symbols even where the study used another organism, and not in the table's order.

Genes (5): EDA, VTCN1, GAPDH, PDCD1LG2, ICOS
Column: mmc1.docx-0-Genes

Paper: PMC11403524
